Paper: PMC3752318
Gene lists read by software from the paper's tables and supplementary files (Rummagene). Names were converted to human gene symbols, whatever the organism studied; row order is not kept.

Column: v1.xml-Table_2-Gene
Genes (6): FBRSL1 ERCC4 XPC MGMT RFC1 ERCC6
